Paper: PMC12362132
Source: Rummagene, which extracts columns of genes from supplementary tables. Genes are given as human symbols even where the study used another organism, and not in the table's order.

Column: main.nxml-Table_1-Gene_Name
Genes (147): A2M AARSD1 ABHD14B ACADM ACBD7 ACOT13 ACOT6 ADGRB1 ADHFE1 AHSG ALDH2 ALDH3A2 ANKRD2 ANXA6 AP3B2 APIP APOA1 APOA4 APOH ATAD3A ATP5F1A ATP5F1D ATP5PB ATP5PO ATP6V1F BAG2 BIN1 BLVRB BRCC3 C3 CA1 CA2 CA3 CAMK2B CAND2 CARHSP1 CARNS1 CAST CAT CCDC6 CDV3 CFB CFI CFL2 CKB CKMT2 CNBP CNTFR COL4A2 COL6A6 COX7A2 CPB2 CPNE1 CRYZ D2HGDH DIABLO DNAH1 EEF1D EEFSEC EIF2S3B ERAP1 ETFB EXOSC8 EZR FHL3 FMC1 GAPDH GC GLO1 GMFB GOLGA3 GPI GSS GTF2E2 HRG HSPA4 IMPA2 IQSEC1 ITIH4 JPT2 KLHL30 KNG1 KPNA6 KRT79 LGALS1 LSM2 LZIC MAMDC4 MAP4 MAPRE2 MYOC MYOZ3 NEK7 NES NT5C1A NT5DC3 NTPCR PBDC1 PFKM PHYH PKM POLR2G POR POSTN PPA2 PPIC PPIH PPME1 PPP1R14C PRPS1 PRPSAP1 PSMA2 PSMA6 PSMB2 PSMB3 PTER PVALB RANGRF RCSD1 RDH14 REEP1 RPL22 RRAD RXRA S100A1 SCFD1 SDHB SERBP1 SERPINC1 SF3A3 SH3KBP1 SLMAP SMPDL3B SPR ST18 STMN1 SYPL1 TAGLN TIMM50 TNNT3 TRAF2 TRIM63 TXNRD1 UACA UCP3 VPS26A VPS35L

Column: mmc6.xlsx-Sheet1-Gene_Name
Genes (1948): A2M AARS1 AARSD1 AASS ABCB7 ABCE1 ABCF1 ABCF2 ABCF3 ABHD10 ABHD14B ABHD16A ABI3BP ABLIM2 ABRA ACAA2 ACACB ACAD8 ACAD9 ACADL ACADM ACADS ACADSB ACADVL ACAT1 ACBD3 ACBD7 ACLY ACO1 ACO2 ACOT13 ACOT6 ACP1 ACSF3 ACSL1 ACSL3 ACSS2 ACTA1 ACTA2 ACTBL2 ACTG1 ACTN1 ACTN2 ACTN3 ACTN4 ACTR10 ACTR1A ACTR2 ACTR3 ACY1 ACYP2 ADA ADCY3 ADGRB1 ADH5 ADHFE1 ADI1 ADIPOQ ADIRF ADO ADPRS ADSL ADSS1 ADSS2 AFG3L2 AFP AGL AGO3 AGPAT3 AHCY AHCYL2 AHSA1 AHSG AIFM1 AIMP1 AIMP2 AIP AK1 AK3 AKAP12 AKAP9 AKR1A1 AKR1B1 AKR1C8 AKR7A2 AKT2 ALAD ALB ALDH16A1 ALDH1A1 ALDH2 ALDH3A2 ALDH4A1 ALDH5A1 ALDH6A1 ALDH7A1 ALDOA ALDOC ALPK3 AMPD1 AMT ANKMY2 ANKRD1 ANKRD2 ANKRD24 ANP32E ANXA1 ANXA11 ANXA2 ANXA4 ANXA5 ANXA6 ANXA7 AP1B1 AP1G1 AP1M1 AP2A1 AP2A2 AP2B1 AP2M1 AP2S1 AP3B2 APEH API5 APIP APMAP APOA1 APOA4 APOBEC2 APOD APOH APOO APOOL APPL1 APRT ARAF ARCN1 ARF4 ARG2 ARHGAP18 ARHGAP35 ARHGDIA ARHGDIB ARIH1 ARIH2 ARL6IP5 ARL8B ARMCX3 ARMH3 ARPC1A ARPC1B ARPC2 ARPC3 ART3 ARVCF ASB14 ASL ASPH ASPN ASPSCR1 ASRGL1 ATAD1 ATAD3A ATG3 ATIC ATL2 ATL3 ATOX1 ATP1A1 ATP1A2 ATP1B1 ATP1B4 ATP2A1 ATP2A2 ATP2B1 ATP2B3 ATP5F1A ATP5F1C ATP5F1D ATP5IF1 ATP5MC2 ATP5ME ATP5MK ATP5PB ATP5PF ATP5PO ATP6V1A ATP6V1E2 ATP6V1F ATXN10 AUP1 B2M BAG2 BAG3 BAG5 BAZ1A BCAM BCAP29 BCAP31 BCAT2 BCL2L13 BDH1 BDH2 BGN BIN1 BLMH BLVRA BLVRB BNIP1 BPGM BPNT1 BRCC3 BRIP1 BRK1 BROX BUB3 BZW1 BZW2 C11orf58 C16orf46 C1QBP C1RL C3 C4orf33 C4orf54 C8A C8B C9 CA1 CA14 CA2 CA3 CAB39 CACNA1S CACNA2D1 CACNB1 CACNG1 CACNG6 CACYBP CALCOCO1 CALD1 CALM2 CALR CALU CAMK2A CAMK2B CAMK2D CAMK2G CAND1 CAND2 CANX CAP1 CAP2 CAPN1 CAPN2 CAPN3 CAPNS1 CAPRIN1 CAPZA2 CAPZB CARHSP1 CARNS1 CARS1 CASQ1 CASQ2 CAST CAT CAV1 CAV2 CAV3 CAVIN1 CAVIN2 CAVIN3 CAVIN4 CBFB CBX3 CC2D1B CCDC141 CCDC22 CCDC25 CCDC43 CCDC47 CCDC6 CCT2 CCT3 CCT4 CCT5 CCT7 CCT8 CD14 CD151 CD44 CD47 CD9 CDC34 CDC37 CDC42 CDH13 CDH15 CDK13 CDK5RAP3 CDV3 CERT1 CFB CFI CFL1 CFL2 CHCHD3 CHID1 CHM CHMP1A CHMP2A CHMP2B CHMP4B CHMP5 CHORDC1 CHP1 CHTOP CIRBP CISD2 CIT CKAP4 CKAP5 CKB CKM CKMT2 CLASP1 CLASP2 CLDN5 CLEC3B CLIC5 CLINT1 CLIP1 CLNS1A CLTB CLTC CLUH CLYBL CMBL CMPK1 CMYA5 CNBP CNDP2 CNN1 CNN3 CNPY2 CNRIP1 CNTFR COA4 COL13A1 COL14A1 COL15A1 COL18A1 COL1A1 COL1A2 COL3A1 COL4A2 COL4A5 COL5A1 COL6A1 COL6A2 COL6A3 COL6A6 COMT COPA COPB1 COPB2 COPG1 COPS2 COPS3 COPS4 COPS5 COPS6 COPS7A COPS7B COPS8 COPZ1 COPZ2 COQ10A COQ3 COQ5 COQ6 COQ7 COQ8A COQ9 CORO1B CORO6 COX17 COX4I1 COX5A COX5B COX6A2 COX6C COX7A1 COX7A2 COX7C COXFA4 CP CPB2 CPEB4 CPNE1 CPNE3 CPPED1 CPT1B CPT2 CRAT CRELD1 CRISP3 CRKL CRPPA CRYAB CRYL1 CRYZ CS CSDE1 CSE1L CSK CSNK2B CSRP1 CSRP3 CSTB CTBP2 CTDNEP1 CTPS2 CTSC CTSD CTSV CTTN CUL1 CUL2 CUL3 CUL4A CUL5 CUL9 CUTA CYB5A CYB5B CYB5R1 CYB5R3 CYBC1 CYC1 CYCS CYP4F3 CYSTM1 CZIB D2HGDH DAD1 DAG1 DARS1 DBI DBT DCAF6 DCAF8 DCN DCPH1 DCPS DCTN1 DCTN2 DCTN3 DCTN4 DCTN5 DDAH2 DDB1 DDOST DDT DDX1 DDX19A DDX39B DDX3X DDX6 DECR1 DENR DEPTOR DES DFFA DHCR24 DHDH DHRS4 DHRS7 DHRS7B DHRS7C DHX15 DHX9 DIABLO DIAPH1 DIS3L2 DLAT DLD DLST DMAC2L DMD DNAH1 DNAH10 DNAJA1 DNAJA2 DNAJB4 DNAJB5 DNAJB6 DNAJC11 DNAJC3 DNAJC5 DNAJC7 DNASE1L1 DNM1 DNM1L DNPEP DOHH DPP3 DPP9 DPT DPYSL2 DPYSL3 DPYSL4 DRG1 DRG2 DSG4 DST DSTN DTNA DUSP23 DUSP29 DUSP3 DYNC1H1 DYNC1I2 DYNC1LI1 DYNC1LI2 DYNLL1 DYNLL2 DYSF ECH1 ECHS1 ECI1 ECI2 ECPAS EDC4 EDF1 EEA1 EEF1A2 EEF1AKMT1 EEF1B2 EEF1D EEF1E1 EEF2 EEF2K EEFSEC EFCAB7 EFTUD2 EHD1 EHD2 EHHADH EIF1AX EIF1B EIF2A EIF2B3 EIF2B4 EIF2B5 EIF2S1 EIF2S2 EIF2S3B EIF3A EIF3B EIF3D EIF3E EIF3F EIF3G EIF3H EIF3J EIF3L EIF3M EIF4A1 EIF4A3 EIF4B EIF4E EIF4G1 EIF4G2 EIF4G3 EIF4H EIF5B ELAVL1 ELOB EMC1 EMC2 EMC3 EMC4 EMC7 EMD EML1 EML2 EMX1 ENDOD1 ENO1 ENO2 ENO3 ENOPH1 ENSA EPB41 EPB41L2 EPDR1 EPHX1 EPM2A EPRS1 EPS15 ERAP1 ERAP2 ERGIC1 ERH ERI3 ERLIN2 ERO1A ERP29 ERP44 ESCO1 ESD ESPL1 ESYT1 ETF1 ETFA ETFB ETFDH EWSR1 EXOSC8 EZR F13A1 F2 FABP3 FABP4 FADS1 FAH FAM114A2 FAM162A FARSA FASN FAU FBLN5 FBN1 FBP2 FBXO40 FCGRT FDPS FECH FEM1A FERMT2 FGB FGG FH FHL1 FHL3 FHOD1 FILIP1 FIS1 FITM1 FKBP2 FKBP3 FKBP4 FKBP8 FLII FLNA FLNB FLNC FLOT1 FLOT2 FMC1 FMOD FN1 FN3K FNTA FOCAD FRMD3 FSCN1 FSD2 FSIP2 FTL FUBP1 FUNDC2 FUS FXR1 FXR2 G3BP1 G3BP2 G6PD GAA GABBR1 GALK1 GALM GAMT GANAB GAPDH GAPDHS GARS1 GBE1 GBP1 GC GCDH GCLM GCN1 GDI1 GDI2 GET3 GGA1 GGT5 GHITM GID8 GLIPR2 GLO1 GLRX3 GLRX5 GLT8D1 GLUD1 GMFB GMPS GNAI2 GNB1 GNB2 GOLGA3 GOSR2 GOT1 GOT2 GPC1 GPCPD1 GPD1 GPD1L GPD2 GPHN GPI GPS1 GPX4 GPX7 GRB2 GRHPR GSK3A GSK3B GSN GSPT1 GSR GSS GSTK1 GSTO1 GSTZ1 GTF2E1 GTF2E2 GUSB GYG1 GYS1 H1-0 H1-10 H1-3 H2AZ2 H6PD HACD1 HACD3 HADH HADHA HADHB HARS1 HBS1L HDAC6 HDGF HDHD2 HDHD5 HDLBP HECTD1 HERC4 HGS HHATL HIBADH HIBCH HIF1AN HIKESHI HINT1 HK1 HMGCL HMGN3 HNMT HNRNPA1 HNRNPA2B1 HNRNPC HNRNPD HNRNPDL HNRNPH1 HNRNPH3 HNRNPK HNRNPL HNRNPM HNRNPR HNRNPU HNRNPUL2 HOMER1 HOMER2 HOMER3 HPCAL1 HPX HRAS HRC HRG HSD17B10 HSD17B12 HSD17B4 HSDL2 HSF4 HSP90AA1 HSP90AB1 HSP90B1 HSPA12B HSPA4 HSPA5 HSPA8 HSPA9 HSPB1 HSPB3 HSPB6 HSPB7 HSPB8 HSPD1 HSPE1 HSPG2 HSPH1 HUWE1 HYOU1 HYPK IARS1 IARS2 IDE IDH1 IDH2 IDH3A IDH3B IDH3G IDI1 IGFBP5 ILF2 ILF3 ILK IMMT IMPA1 IMPA2 IMPDH2 INPP4B IPO4 IPO5 IPO7 IQGAP1 IQSEC1 ISOC1 IST1 ITGA7 ITGAV ITGB1 ITGB1BP2 ITIH1 ITIH2 ITIH4 ITIH5 IVD JKAMP JPH1 JPH4 JPT2 JSRP1 JUP KARS1 KBTBD12 KGD4 KHSRP KIF5A KIF5B KLC1 KLC2 KLHL22 KLHL30 KLHL31 KLHL40 KLHL41 KMT5A KNG1 KPNA1 KPNA3 KPNA4 KPNA6 KPNB1 KRT1 KRT10 KRT18 KRT2 KRT3 KRT5 KRT73 KRT75 KRT79 KRT8 KTI12 KTN1 KYAT3 L2HGDH L3HYPDH LACTB LACTB2 LAMA4 LAMA5 LAMB1 LAMB2 LAMC1 LAMP1 LAMTOR3 LANCL1 LANCL2 LAP3 LARP1 LARS1 LASP1 LCLAT1 LCORL LDHA LDHD LEMD2 LETM1 LGALS1 LGALS3 LGALSL LIMCH1 LIMS2 LMAN1 LMAN2 LMAN2L LMCD1 LMNA LMNB1 LMNB2 LMO7 LMOD1 LMOD2 LMOD3 LNPEP LNPK LONP1 LPCAT3 LPIN1 LRPAP1 LRPPRC LRRC14B LRRC2 LRRC20 LRRC39 LRRC47 LRRC57 LSM12 LSM2 LSM3 LSM4 LSM7 LSM8 LSMEM2 LTA4H LUC7L2 LUM LXN LYPLA1 LYPLA2 LZIC LZTS3 MACO1 MACROD1 MACROH2A1 MAGT1 MAMDC4 MAN2A2 MAN2B1 MANF MAOB MAP2K1 MAP2K2 MAP2K3 MAP2K4 MAP2K6 MAP3K20 MAP3K7CL MAP4 MAPK1 MAPK12 MAPK14 MAPK3 MAPK9 MAPKAPK2 MAPKAPK3 MAPRE1 MAPRE2 MAPRE3 MAPT MAT2A MATR3 MBNL1 MBP MCCC1 MCEE MCM8 MCU MDH1 MDH2 MDP1 ME1 MEMO1 METAP1 METAP2 MGA MGAT3 MGLL MGST2 MIA3 MICOS13 MICU2 MIEN1 MIF MIMS1 MIX23 MLEC MLIP MLKL MLXIPL MMUT MOB1A MOB4 MOCS2 MOSPD1 MPC2 MPI MPZ MRI1 MRPL12 MSH4 MSI2 MSN MSRB3 MT-ATP8 MT-CO1 MT-CO2 MT-CO3 MT-CYB MT-ND1 MT-ND2 MT-ND3 MTAP MTARC1 MTHFD1 MTM1 MTPN MTX2 MVP MYBBP1A MYBPC1 MYBPC2 MYBPH MYDGF MYH1 MYH11 MYH13 MYH14 MYH15 MYH3 MYH4 MYH6 MYH7 MYH7B MYH8 MYH9 MYL10 MYL11 MYL12A MYL2 MYL3 MYL4 MYL5 MYL6 MYL6B MYLK2 MYO18A MYO18B MYO1C MYO1G MYOC MYOM1 MYOM2 MYOM3 MYORG MYOT MYOZ1 MYOZ2 MYOZ3 MYPN NAA10 NAA15 NAA35 NAA50 NAMPT NAP1L1 NAP1L4 NAPA NAPG NARS1 NASP NAV3 NAXD NAXE NCAM1 NCEH1 NCLN NDRG2 NDUFA10 NDUFA11 NDUFA13 NDUFA2 NDUFA5 NDUFA6 NDUFA7 NDUFA9 NDUFAB1 NDUFAF4 NDUFB10 NDUFB11 NDUFB4 NDUFB5 NDUFB6 NDUFB7 NDUFB8 NDUFB9 NDUFC2 NDUFS1 NDUFS2 NDUFS3 NDUFS4 NDUFS5 NDUFS6 NDUFS8 NDUFV1 NDUFV2 NEB NEFL NEK7 NEK9 NES NETO2 NEURL2 NEXN NFIC NFU1 NHLRC2 NID1 NID2 NIF3L1 NIFK NIT1 NIT2 NLRX1 NME1 NME2 NME3 NNT NONO NOP58 NPEPL1 NPEPPS NPLOC4 NPM1 NPR1 NPTN NPTX1 NRAP NRDC NSF NSFL1C NT5C1A NT5C3A NT5C3B NT5DC1 NT5DC3 NTPCR NUB1 NUCKS1 NUCLEOLIN NUDC NUDCD1 NUDCD2 NUDCD3 NUDT16L1 NUDT2 NUDT21 NUDT3 NUDT9 NUTF2 NXN OBSCN OBSL1 OCIAD1 ODR4 OGDH OGN OGT OLA1 OPA1 OPA3 OPTN OSBP OSGEPL1 OTUB1 OXCT1 OXSM P4HB PABPC4 PACSIN3 PAFAH1B1 PAIP1 PAK2 PALLD PALS2 PANK4 PARK7 PARVB PBDC1 PBLD PBXIP1 PC PCBP1 PCBP2 PCCA PCM1 PCMT1 PCMTD1 PCNP PCYOX1 PDAP1 PDCD5 PDCD6 PDCD6IP PDCL3 PDHA1 PDHB PDHX PDIA3 PDIA4 PDIA6 PDK4 PDLIM1 PDLIM3 PDLIM5 PDLIM7 PDP1 PECAM1 PELO PEPD PEX19 PEX5 PFDN1 PFDN2 PFDN4 PFDN5 PFDN6 PFKFB1 PFKL PFKM PFKP PGAM2 PGAM5 PGD PGGT1B PGK1 PGK2 PGLS PGM2L1 PGM3 PGM5 PGP PGRMC2 PHB1 PHB2 PHGDH PHKA1 PHKA2 PHKB PHKG1 PHYH PIGK PIGS PIK3CB PIN1 PIN4 PIP4K2B PIR PITHD1 PITPNA PITPNB PKM PLAA PLCD4 PLCH1 PLEC PLGRKT PLIN1 PLIN4 PLSCR3 PMP2 PMPCA PNPLA2 PNPO PODN POLR2C POLR2G PON1 POP1 POR POSTN PPA1 PPA2 PPIB PPIC PPID PPIF PPIH PPIL2 PPIL3 PPL PPM1A PPM1B PPME1 PPP1CA PPP1CB PPP1R12B PPP1R13B PPP1R14C PPP1R27 PPP1R3A PPP1R7 PPP2CB PPP2R1A PPP2R2A PPP2R5A PPP2R5C PPP3CA PPP3CB PPP3R1 PPP5C PPP6C PPP6R3 PRDX1 PRDX2 PRDX3 PRDX4 PRDX5 PRDX6 PREB PRELP PREP PRKAA2 PRKAB2 PRKACA PRKAG1 PRKAG3 PRKAR1A PRKAR2A PRKCA PRKCQ PRKCSH PRMT1 PRMT5 PROB1 PRPF19 PRPF8 PRPS1 PRPSAP1 PRR33 PRXL2A PRXL2B PSAP PSAT1 PSMA1 PSMA2 PSMA3 PSMA4 PSMA5 PSMA6 PSMA7 PSMB1 PSMB2 PSMB3 PSMB4 PSMB7 PSMC1 PSMC2 PSMC3 PSMC4 PSMC5 PSMC6 PSMD1 PSMD10 PSMD11 PSMD12 PSMD13 PSMD14 PSMD2 PSMD3 PSMD4 PSMD5 PSMD6 PSMD7 PSMD8 PSMD9 PSME1 PSME2 PSMG3 PSPH PTER PTGES2 PTGES3 PTGR2 PTGR3 PTP4A2 PTPA PTPN11 PTRH2 PURA PURB PVALB PXN PYGB PYGL PYGM QARS1 QDPR R3HDM2 RAB10 RAB11A RAB12 RAB18 RAB1A RAB1B RAB21 RAB2A RAB3A RAB3GAP1 RAB5A RAB5B RAB5C RAB6A RAB7A RAB8A RABEP1 RABGGTA RAC1 RACK1 RAD23A RAD23B RAE1 RALA RALB RAN RANBP1 RANGAP1 RANGRF RAP1B RAP1GDS1 RAP2B RARS1 RBM4 RCN2 RCSD1 RDH14 RDX REEP1 REEP5 RGN RHOA RIDA RMDN1 RNF114 RNF123 RNF135 RNH1 ROCK2 ROMO1 RPL10A RPL11 RPL15 RPL18A RPL22 RPL23 RPL23A RPL24 RPL26 RPL27 RPL28 RPL32 RPL34 RPL35 RPL35A RPL36 RPL37 RPL38 RPL3L RPL4 RPL6 RPL7 RPLP0 RPN1 RPN2 RPS10 RPS11 RPS12 RPS13 RPS14 RPS15 RPS15A RPS16 RPS17 RPS18 RPS19 RPS20 RPS21 RPS25 RPS26 RPS27A RPS27L RPS28 RPS3 RPS3A RPS4X RPS5 RPS6 RPS6KA2 RPS6KA3 RPS6KB1 RPS7 RPS9 RPSA RRAD RRAGB RRAGC RRM2B RSU1 RTCA RTCB RTN2 RTN4 RTRAF RUVBL1 RUVBL2 RWDD1 RXRA RYR1 RYR2 S100A1 S100A10 S100A6 SAMM50 SAPCD2 SAR1A SAR1B SARNP SARS1 SBDS SCARB2 SCCPDH SCFD1 SCLY SCN1B SCN2B SCN4A SCRN2 SCRN3 SDCBP SDHA SDHB SDHC SDR39U1 SEC11A SEC13 SEC22B SEC24B SEC31A SEC61A2 SEC61B SEC62 SEC63 SELENBP1 SELENOF SELENOT SELENOW SEPTIN11 SEPTIN2 SEPTIN7 SERBP1 SERF1A SERHL2 SERPINA1 SERPINB1 SERPINC1 SERPIND1 SERPINF1 SERPING1 SERPINH1 SESN1 SETD3 SETD7 SF3A1 SF3A3 SFPQ SGCA SGCB SGCD SGTA SH2D3C SH3BGR SH3BGRL3 SH3GLB1 SH3GLB2 SH3KBP1 SIRT2 SIRT5 SKIC2 SLC12A2 SLC16A3 SLC25A1 SLC25A11 SLC25A12 SLC25A20 SLC25A24 SLC25A25 SLC25A3 SLC25A4 SLC25A6 SLC37A4 SLC3A2 SLC41A3 SLC44A1 SLC44A2 SLC4A1 SLMAP SMAD4 SMC6 SMG1 SMPDL3B SMS SMTN SMTNL2 SMYD1 SNAP29 SND1 SNF8 SNRPD2 SNRPE SNRPN SNTA1 SNTB1 SNTB2 SNX12 SNX2 SNX3 SNX6 SOD1 SOD2 SORBS1 SPAG8 SPAG9 SPARC SPR SPRYD4 SPTA1 SPTAN1 SPTB SPTBN1 SPTBN2 SQSTM1 SRI SRL SRP68 SRP72 SRPRA SRPRB SRSF2 SRSF4 SRSF7 SSB SSBP1 SSR1 SSR3 ST13 ST18 STAM STARD10 STAT1 STAT3 STAT5B STAU2 STIM1 STIP1 STMN1 STOM STOML2 STRADB STRAP STRN3 STT3A STT3B STUB1 STX7 STXBP3 SUCLA2 SUCLG1 SUCLG2 SUGT1 SUMO1 SUMO3 SUN1 SUN2 SUOX SURF4 SVIL SYNCRIP SYNE2 SYNGR2 SYNPO SYNPO2 SYNPO2L SYPL1 SYPL2 TAB1 TAF15 TAGLN TALDO1 TAPT1 TARDBP TARS1 TATDN1 TBC1D17 TBC1D24 TBC1D4 TBCA TBCB TBCE TBCEL TCAP TCP1 TERB1 TF TFAM TFG TFRC TGFBI TGM2 THBS4 THOP1 TIAL1 TIMM13 TIMM50 TIMM8A TIPRL TJP2 TKT TLN1 TLN2 TM6SF1 TMCO1 TMED10 TMED5 TMED7 TMED9 TMEM109 TMEM143 TMEM38A TMEM43 TMOD1 TMOD4 TMSB4X TMX1 TMX2 TMX3 TMX4 TNNC1 TNNC2 TNNI1 TNNI2 TNNT1 TNNT3 TNPO1 TNRC6B TNS1 TNXB TOM1L2 TOMM70 TOR1A TOR1AIP1 TPD52 TPD52L2 TPI1 TPK1 TPM1 TPM2 TPP1 TPP2 TPPP3 TPR TPT1 TRAF2 TRAF6 TRAPPC3 TRAPPC5 TRAPPC8 TRDN TRIM55 TRIM56 TRIM63 TRIM72 TRIP10 TRIP4 TSFM TSLIG1 TSLIG3A TSLIG3B TST TTC1 TTC4 TTLL3 TTR TUBA1A TUBA4A TUBA8 TUBB TUBB2A TUBB4B TUFM TWF2 TXLNB TXNDC17 TXNL1 TXNL4A TXNRD1 UACA UBA1 UBA3 UBAC1 UBAP2L UBE2B UBE2D1 UBE2K UBE2M UBE2O UBE2V1 UBE2V2 UBE3A UBE3C UBFD1 UBL5 UBQLN1 UBR1 UBR3 UBR4 UBXN1 UBXN4 UBXN6 UCHL1 UCHL3 UCHL5 UCP3 UEVLD UFC1 UFD1 UFL1 UFM1 UGGT1 UGP2 UMPS UNC45B UNC5A UQCC1 UQCR10 UQCRB UQCRC1 UQCRC2 UQCRFS1 UQCRQ USO1 USP10 USP13 USP14 USP15 USP2 USP24 USP47 USP5 USP9X VAMP2 VAPA VAPB VARS1 VBP1 VCL VCP VDAC1 VDAC2 VDAC3 VIM VKORC1 VKORC1L1 VLDLR VMP1 VPS13A VPS13C VPS25 VPS26A VPS29 VPS35 VPS35L VPS36 VPS4A VPS8 VTA1 VTN WARS1 WDFY1 WDR1 WDR35 WDR44 WDR45 WDR77 WEE1 XIRP2 XPNPEP1 XPO1 XPO7 XRRA1 YARS1 YBX1 YBX3 YIPF5 YKT6 YTHDF3 YWHAB YWHAE YWHAH YWHAQ YWHAZ ZBTB38 ZBTB9 ZC3H15 ZDBF2 ZFYVE19 ZFYVE26 ZKSCAN8 ZNF638 ZNF692 ZPBP ZYG11B

Column: mmc6.xlsx-蛋白质鉴定-Gene_Name; mmc8.xlsx-Protein_identification-Gene_Name
Genes (2057): A2M AARS1 AARSD1 AASS ABCB7 ABCE1 ABCF1 ABCF2 ABCF3 ABHD10 ABHD14B ABHD16A ABI3BP ABLIM2 ABRA ACAA2 ACACB ACAD8 ACAD9 ACADL ACADM ACADS ACADSB ACADVL ACAT1 ACBD3 ACBD7 ACLY ACO1 ACO2 ACOT13 ACOT6 ACP1 ACSF3 ACSL1 ACSL3 ACSM5 ACSS2 ACTA1 ACTA2 ACTBL2 ACTG1 ACTN1 ACTN2 ACTN3 ACTN4 ACTR10 ACTR1A ACTR2 ACTR3 ACY1 ACYP2 ADA ADCY3 ADGRB1 ADH5 ADHFE1 ADI1 ADIPOQ ADIRF ADO ADPRS ADRM1 ADSL ADSS1 ADSS2 AFG3L2 AFP AGL AGO3 AGPAT3 AGPAT5 AGT AHCY AHCYL2 AHSA1 AHSG AIFM1 AIMP1 AIMP2 AIP AK1 AK3 AKAP12 AKAP9 AKR1A1 AKR1B1 AKR1C8 AKR7A2 AKT2 ALAD ALB ALDH16A1 ALDH1A1 ALDH2 ALDH3A2 ALDH4A1 ALDH5A1 ALDH6A1 ALDH7A1 ALDOA ALDOC ALPK3 ALYREF AMPD1 AMT ANKMY2 ANKRD1 ANKRD12 ANKRD2 ANKRD24 ANP32E ANXA1 ANXA11 ANXA2 ANXA4 ANXA5 ANXA6 ANXA7 AOAH AP1B1 AP1G1 AP1M1 AP2A1 AP2A2 AP2B1 AP2M1 AP2S1 AP3B2 APEH API5 APIP APMAP APOA1 APOA4 APOBEC2 APOC3 APOD APOE APOH APOO APOOL APPL1 APRT ARAF ARCN1 ARF4 ARG2 ARHGAP18 ARHGAP35 ARHGDIA ARHGDIB ARIH1 ARIH2 ARL6IP5 ARL8B ARMCX3 ARMH3 ARPC1A ARPC1B ARPC2 ARPC3 ART3 ARVCF ASB14 ASL ASPH ASPN ASPSCR1 ASRGL1 ATAD1 ATAD3A ATG3 ATIC ATL2 ATL3 ATOX1 ATP1A1 ATP1A2 ATP1B1 ATP1B4 ATP2A1 ATP2A2 ATP2B1 ATP2B3 ATP5F1A ATP5F1C ATP5F1D ATP5IF1 ATP5MC2 ATP5ME ATP5MK ATP5PB ATP5PF ATP5PO ATP6V1A ATP6V1E2 ATP6V1F ATXN10 AUP1 AVEN B2M BAG2 BAG3 BAG5 BAZ1A BCAM BCAP29 BCAP31 BCAT2 BCL2L13 BCLAF1 BDH1 BDH2 BGN BIN1 BLMH BLVRA BLVRB BNIP1 BPGM BPHL BPNT1 BPNT2 BRCC3 BRIP1 BRK1 BROX BUB3 BZW1 BZW2 C11orf58 C16orf46 C1QBP C1RL C3 C4orf33 C4orf54 C8A C8B C9 CA1 CA13 CA14 CA2 CA3 CAB39 CACNA1S CACNA2D1 CACNB1 CACNG1 CACNG6 CACYBP CALCOCO1 CALD1 CALM2 CALR CALU CAMK2A CAMK2B CAMK2D CAMK2G CAND1 CAND2 CANX CAP1 CAP2 CAPN1 CAPN2 CAPN3 CAPNS1 CAPRIN1 CAPZA2 CAPZB CARHSP1 CARNMT1 CARNS1 CARS1 CASQ1 CASQ2 CAST CAT CAV1 CAV2 CAV3 CAVIN1 CAVIN2 CAVIN3 CAVIN4 CBFB CBX3 CC2D1B CCDC141 CCDC22 CCDC25 CCDC43 CCDC47 CCDC6 CCT2 CCT3 CCT4 CCT5 CCT7 CCT8 CD14 CD151 CD44 CD47 CD9 CDC34 CDC37 CDC37L1 CDC42 CDH13 CDH15 CDK13 CDK5RAP3 CDV3 CELSR1 CEP131 CERT1 CFB CFI CFL1 CFL2 CHCHD3 CHID1 CHM CHMP1A CHMP2A CHMP2B CHMP4B CHMP5 CHORDC1 CHP1 CHTOP CIRBP CISD2 CIT CKAP4 CKAP5 CKB CKM CKMT2 CLASP1 CLASP2 CLDN5 CLEC3B CLIC5 CLINT1 CLIP1 CLNS1A CLTB CLTC CLUH CLYBL CMBL CMPK1 CMYA5 CNBP CNDP2 CNN1 CNN3 CNPY2 CNRIP1 CNTFR COA4 COL13A1 COL14A1 COL15A1 COL18A1 COL1A1 COL1A2 COL2A1 COL3A1 COL4A2 COL4A5 COL5A1 COL6A1 COL6A2 COL6A3 COL6A6 COMT COPA COPB1 COPB2 COPG1 COPS2 COPS3 COPS4 COPS5 COPS6 COPS7A COPS7B COPS8 COPZ1 COPZ2 COQ10A COQ3 COQ5 COQ6 COQ7 COQ8A COQ9 CORO1B CORO6 COTL1 COX17 COX4I1 COX5A COX5B COX6A2 COX6C COX7A1 COX7A2 COX7C COXFA4 CP CPB2 CPEB4 CPN1 CPNE1 CPNE3 CPOX CPPED1 CPT1B CPT2 CRAT CRELD1 CRISP3 CRKL CRPPA CRYAB CRYL1 CRYZ CS CSDE1 CSE1L CSK CSNK2B CSRP1 CSRP3 CSTB CTBP2 CTDNEP1 CTNNA1 CTNND2 CTPS2 CTSC CTSD CTSV CTTN CUL1 CUL2 CUL3 CUL4A CUL5 CUL9 CUTA CUX1 CYB5A CYB5B CYB5R1 CYB5R3 CYBC1 CYC1 CYCS CYP4F3 CYSTM1 CZIB D2HGDH DAD1 DAG1 DARS1 DAZAP1 DBI DBT DCAF6 DCAF8 DCN DCPH1 DCPS DCTN1 DCTN2 DCTN3 DCTN4 DCTN5 DDAH2 DDB1 DDOST DDT DDX1 DDX19A DDX39B DDX3X DDX6 DECR1 DENR DEPTOR DES DFFA DHCR24 DHDH DHRS4 DHRS7 DHRS7B DHRS7C DHX15 DHX9 DIABLO DIAPH1 DIS3L2 DLAT DLD DLST DMAC2L DMD DNAH1 DNAH10 DNAJA1 DNAJA2 DNAJB2 DNAJB4 DNAJB5 DNAJB6 DNAJC11 DNAJC3 DNAJC5 DNAJC7 DNASE1L1 DNM1 DNM1L DNMT3L DNPEP DOHH DPP3 DPP9 DPT DPYSL2 DPYSL3 DPYSL4 DRG1 DRG2 DSG4 DST DSTN DTNA DUSP23 DUSP28 DUSP29 DUSP3 DYNC1H1 DYNC1I2 DYNC1LI1 DYNC1LI2 DYNLL1 DYNLL2 DYSF ECH1 ECHS1 ECI1 ECI2 ECPAS EDC4 EDF1 EEA1 EEF1A2 EEF1AKMT1 EEF1B2 EEF1D EEF1E1 EEF2 EEF2K EEFSEC EFCAB7 EFTUD2 EHBP1L1 EHD1 EHD2 EHHADH EIF1AX EIF1B EIF2A EIF2B3 EIF2B4 EIF2B5 EIF2S1 EIF2S2 EIF2S3B EIF3A EIF3B EIF3D EIF3E EIF3F EIF3G EIF3H EIF3J EIF3L EIF3M EIF4A1 EIF4A3 EIF4B EIF4E EIF4G1 EIF4G2 EIF4G3 EIF4H EIF5B ELAVL1 ELOB EMC1 EMC2 EMC3 EMC4 EMC7 EMD EML1 EML2 EMX1 ENDOD1 ENO1 ENO2 ENO3 ENOPH1 ENSA EPB41 EPB41L2 EPDR1 EPHX1 EPM2A EPRS1 EPS15 ERAP1 ERAP2 ERGIC1 ERH ERI3 ERLIN2 ERO1A ERP29 ERP44 ESCO1 ESD ESPL1 ESYT1 ETF1 ETFA ETFB ETFDH EWSR1 EXOSC7 EXOSC8 EZR F13A1 F2 FABP3 FABP4 FADS1 FAH FAM114A2 FAM162A FARSA FASN FAU FBLN5 FBN1 FBP2 FBXO40 FCGRT FDPS FECH FEM1A FERMT2 FGB FGG FH FHL1 FHL3 FHOD1 FILIP1 FIS1 FITM1 FKBP2 FKBP3 FKBP4 FKBP5 FKBP8 FLACC1 FLII FLNA FLNB FLNC FLOT1 FLOT2 FMC1 FMNL2 FMOD FN1 FN3K FNTA FOCAD FRMD3 FSCN1 FSD2 FSIP2 FTL FUBP1 FUNDC2 FUS FXR1 FXR2 G3BP1 G3BP2 G6PD GAA GABBR1 GALK1 GALM GAMT GANAB GAPDH GAPDHS GARS1 GBE1 GBP1 GC GCDH GCLM GCN1 GDI1 GDI2 GET3 GFM1 GGA1 GGPS1 GGT5 GHITM GID8 GLIPR2 GLO1 GLRX3 GLRX5 GLT8D1 GLUD1 GMFB GMPS GNAI2 GNB1 GNB2 GNG7 GOLGA3 GOSR2 GOT1 GOT2 GPC1 GPCPD1 GPD1 GPD1L GPD2 GPHN GPI GPS1 GPX3 GPX4 GPX7 GRB2 GRHPR GSK3A GSK3B GSN GSPT1 GSR GSS GSTK1 GSTO1 GSTZ1 GTF2E1 GTF2E2 GUSB GYG1 GYS1 H1-0 H1-10 H1-3 H2AC21 H2AZ2 H6PD HACD1 HACD3 HACL2 HADH HADHA HADHB HARS1 HBS1L HDAC6 HDGF HDHD2 HDHD5 HDLBP HECTD1 HERC4 HGS HHATL HIBADH HIBCH HIF1AN HIKESHI HINT1 HK1 HK2 HMGCL HMGN3 HNMT HNRNPA1 HNRNPA2B1 HNRNPC HNRNPD HNRNPDL HNRNPH1 HNRNPH3 HNRNPK HNRNPL HNRNPM HNRNPR HNRNPU HNRNPUL2 HOMER1 HOMER2 HOMER3 HOOK3 HPCAL1 HPX HRAS HRC HRG HSD17B10 HSD17B12 HSD17B4 HSDL2 HSF4 HSP90AA1 HSP90AB1 HSP90B1 HSPA12B HSPA4 HSPA5 HSPA8 HSPA9 HSPB1 HSPB3 HSPB6 HSPB7 HSPB8 HSPD1 HSPE1 HSPG2 HSPH1 HTATSF1 HUWE1 HYOU1 HYPK IAH1 IARS1 IARS2 IDE IDH1 IDH2 IDH3A IDH3B IDH3G IDI1 IGFBP5 ILF2 ILF3 ILK IMMT IMPA1 IMPA2 IMPDH2 INPP4B INPPL1 IPO4 IPO5 IPO7 IQGAP1 IQSEC1 ISOC1 IST1 ITGA7 ITGAV ITGB1 ITGB1BP2 ITIH1 ITIH2 ITIH4 ITIH5 IVD JKAMP JPH1 JPH4 JPT2 JSRP1 JUP KARS1 KBTBD12 KGD4 KHSRP KIF1B KIF3A KIF5A KIF5B KIF7 KLC1 KLC2 KLHL22 KLHL30 KLHL31 KLHL40 KLHL41 KLK11 KMT5A KNG1 KPNA1 KPNA3 KPNA4 KPNA6 KPNB1 KRT1 KRT10 KRT18 KRT2 KRT27 KRT3 KRT31 KRT5 KRT73 KRT75 KRT79 KRT8 KRT82 KTI12 KTN1 KYAT3 L2HGDH L3HYPDH LACTB LACTB2 LAMA4 LAMA5 LAMB1 LAMB2 LAMC1 LAMP1 LAMTOR3 LANCL1 LANCL2 LAP3 LARP1 LARS1 LASP1 LCLAT1 LCORL LDAF1 LDHA LDHD LEMD2 LETM1 LGALS1 LGALS3 LGALSL LIMCH1 LIMS2 LIPE LMAN1 LMAN2 LMAN2L LMCD1 LMNA LMNB1 LMNB2 LMO7 LMOD1 LMOD2 LMOD3 LNPEP LNPK LONP1 LPCAT3 LPIN1 LRPAP1 LRPPRC LRRC14B LRRC2 LRRC20 LRRC39 LRRC47 LRRC57 LRRC8A LSM12 LSM2 LSM3 LSM4 LSM7 LSM8 LSMEM2 LTA4H LTB4R LUC7L2 LUM LXN LYPLA1 LYPLA2 LZIC LZTS3 MACO1 MACROD1 MACROH2A1 MAGT1 MAMDC4 MAN2A2 MAN2B1 MANF MAOB MAP2K1 MAP2K2 MAP2K3 MAP2K4 MAP2K6 MAP3K20 MAP3K7CL MAP4 MAPK1 MAPK12 MAPK14 MAPK3 MAPK9 MAPKAPK2 MAPKAPK3 MAPRE1 MAPRE2 MAPRE3 MAPT MAT2A MATR3 MBIP MBNL1 MBP MCCC1 MCEE MCM8 MCTP1 MCU MDH1 MDH2 MDP1 ME1 MECR MEMO1 METAP1 METAP2 MFAP2 MFAP5 MGA MGAT3 MGLL MGST2 MIA3 MICOS13 MICU2 MIEN1 MIF MIMS1 MIX23 MKRN2 MLEC MLIP MLKL MLXIPL MMUT MOB1A MOB4 MOCS2 MOSPD1 MPC2 MPI MPZ MRI1 MRPL12 MSH2 MSH4 MSI2 MSN MSRA MSRB3 MT-ATP8 MT-CO1 MT-CO2 MT-CO3 MT-CYB MT-ND1 MT-ND2 MT-ND3 MT-ND4 MTAP MTARC1 MTHFD1 MTM1 MTPN MTX2 MVP MYBBP1A MYBPC1 MYBPC2 MYBPH MYDGF MYH1 MYH11 MYH13 MYH14 MYH15 MYH3 MYH4 MYH6 MYH7 MYH7B MYH8 MYH9 MYL10 MYL11 MYL12A MYL2 MYL3 MYL4 MYL5 MYL6 MYL6B MYLK2 MYO18A MYO18B MYO1C MYO1G MYOC MYOM1 MYOM2 MYOM3 MYORG MYOT MYOZ1 MYOZ2 MYOZ3 MYPN NAA10 NAA15 NAA35 NAA50 NAMPT NAP1L1 NAP1L4 NAPA NAPG NARS1 NASP NAV3 NAXD NAXE NCAM1 NCDN NCEH1 NCLN NDRG2 NDUFA10 NDUFA11 NDUFA13 NDUFA2 NDUFA5 NDUFA6 NDUFA7 NDUFA9 NDUFAB1 NDUFAF4 NDUFB1 NDUFB10 NDUFB11 NDUFB4 NDUFB5 NDUFB6 NDUFB7 NDUFB8 NDUFB9 NDUFC1 NDUFC2 NDUFS1 NDUFS2 NDUFS3 NDUFS4 NDUFS5 NDUFS6 NDUFS8 NDUFV1 NDUFV2 NEB NEDD8 NEFL NEK7 NEK9 NENF NES NETO2 NEU3 NEURL2 NEXN NFIC NFU1 NHLRC2 NID1 NID2 NIF3L1 NIFK NIT1 NIT2 NLRP4 NLRX1 NME1 NME2 NME3 NME7 NNT NONO NOP58 NPEPL1 NPEPPS NPLOC4 NPM1 NPR1 NPTN NPTX1 NQO2 NRAP NRDC NSF NSFL1C NT5C1A NT5C3A NT5C3B NT5DC1 NT5DC3 NTPCR NUB1 NUCKS1 NUCLEOLIN NUDC NUDCD1 NUDCD2 NUDCD3 NUDT16L1 NUDT2 NUDT21 NUDT3 NUDT9 NUTF2 NXN OBSCN OBSL1 OCIAD1 ODR4 OGDH OGN OGT OLA1 OPA1 OPA3 OPTN OSBP OSGEPL1 OTUB1 OTUD7A OXCT1 OXSM P4HB PABPC4 PACSIN3 PAFAH1B1 PAIP1 PAK2 PALLD PALMD PALS2 PANK4 PARK7 PARVB PBDC1 PBLD PBXIP1 PC PCBP1 PCBP2 PCCA PCM1 PCMT1 PCMTD1 PCNP PCYOX1 PCYT2 PDAP1 PDCD5 PDCD6 PDCD6IP PDCL3 PDHA1 PDHB PDHX PDIA3 PDIA4 PDIA6 PDK4 PDLIM1 PDLIM3 PDLIM5 PDLIM7 PDP1 PECAM1 PELO PEPD PEX19 PEX5 PFDN1 PFDN2 PFDN4 PFDN5 PFDN6 PFKFB1 PFKL PFKM PFKP PGAM2 PGAM5 PGD PGGT1B PGK1 PGK2 PGLS PGM2L1 PGM3 PGM5 PGP PGRMC2 PHB1 PHB2 PHGDH PHKA1 PHKA2 PHKB PHKG1 PHYH PIGK PIGS PIK3CB PIN1 PIN4 PIP4K2B PIR PITHD1 PITPNA PITPNB PKM PLAA PLCD4 PLCH1 PLEC PLGRKT PLIN1 PLIN4 PLSCR3 PMP2 PMPCA PMPCB PNPLA2 PNPO PODN POLR2C POLR2G PON1 PON3 POP1 POR POSTN PPA1 PPA2 PPIB PPIC PPID PPIF PPIH PPIL1 PPIL2 PPIL3 PPL PPM1A PPM1B PPM1F PPME1 PPP1CA PPP1CB PPP1R12B PPP1R13B PPP1R14C PPP1R27 PPP1R3A PPP1R7 PPP2CA PPP2CB PPP2R1A PPP2R2A PPP2R5A PPP2R5C PPP3CA PPP3CB PPP3R1 PPP5C PPP6C PPP6R3 PRDX1 PRDX2 PRDX3 PRDX4 PRDX5 PRDX6 PREB PRELP PREP PRKAA2 PRKAB2 PRKACA PRKAG1 PRKAG3 PRKAR1A PRKAR2A PRKCA PRKCQ PRKCSH PRMT1 PRMT5 PROB1 PRPF19 PRPF8 PRPS1 PRPSAP1 PRR33 PRXL2A PRXL2B PSAP PSAT1 PSMA1 PSMA2 PSMA3 PSMA4 PSMA5 PSMA6 PSMA7 PSMB1 PSMB2 PSMB3 PSMB4 PSMB7 PSMC1 PSMC2 PSMC3 PSMC4 PSMC5 PSMC6 PSMD1 PSMD10 PSMD11 PSMD12 PSMD13 PSMD14 PSMD2 PSMD3 PSMD4 PSMD5 PSMD6 PSMD7 PSMD8 PSMD9 PSME1 PSME2 PSMG3 PSPH PTER PTGES2 PTGES3 PTGES3L PTGR2 PTGR3 PTP4A2 PTPA PTPN11 PTRH2 PURA PURB PVALB PXN PYGB PYGL PYGM QARS1 QDPR R3HDM2 RAB10 RAB11A RAB12 RAB18 RAB1A RAB1B RAB21 RAB2A RAB3A RAB3GAP1 RAB5A RAB5B RAB5C RAB6A RAB7A RAB8A RABEP1 RABGGTA RAC1 RACK1 RAD23A RAD23B RAE1 RALA RALB RAN RANBP1 RANGAP1 RANGRF RAP1B RAP1GDS1 RAP2B RAPGEF3 RARS1 RBM4 RCN2 RCSD1 RDH14 RDX REEP1 REEP5 RGN RHOA RIDA RMDN1 RNF114 RNF123 RNF135 RNH1 ROCK2 ROMO1 RPIA RPL10A RPL11 RPL15 RPL18A RPL22 RPL23 RPL23A RPL24 RPL26 RPL27 RPL28 RPL32 RPL34 RPL35 RPL35A RPL36 RPL37 RPL38 RPL3L RPL4 RPL6 RPL7 RPLP0 RPN1 RPN2 RPS10 RPS11 RPS12 RPS13 RPS14 RPS15 RPS15A RPS16 RPS17 RPS18 RPS19 RPS20 RPS21 RPS25 RPS26 RPS27A RPS27L RPS28 RPS3 RPS3A RPS4X RPS5 RPS6 RPS6KA2 RPS6KA3 RPS6KB1 RPS7 RPS9 RPSA RRAD RRAGB RRAGC RRM2B RSU1 RTCA RTCB RTL6 RTN2 RTN4 RTRAF RUSC2 RUVBL1 RUVBL2 RWDD1 RXRA RYR1 RYR2 S100A1 S100A10 S100A12 S100A6 SAFB2 SAMM50 SAPCD2 SAR1A SAR1B SARNP SARS1 SBDS SCARB2 SCCPDH SCFD1 SCLY SCN1B SCN2B SCN4A SCRN2 SCRN3 SDCBP SDHA SDHB SDHC SDR39U1 SEC11A SEC13 SEC22B SEC24B SEC24C SEC31A SEC61A2 SEC61B SEC62 SEC63 SELENBP1 SELENOF SELENOT SELENOW SEPTIN11 SEPTIN2 SEPTIN7 SERBP1 SERF1A SERHL2 SERPINA1 SERPINB1 SERPINC1 SERPIND1 SERPINF1 SERPINF2 SERPING1 SERPINH1 SESN1 SETD3 SETD7 SF3A1 SF3A3 SFPQ SGCA SGCB SGCD SGTA SH2D3C SH3BGR SH3BGRL3 SH3GLB1 SH3GLB2 SH3KBP1 SHARPIN SIRT2 SIRT5 SKIC2 SLC12A2 SLC16A3 SLC25A1 SLC25A11 SLC25A12 SLC25A20 SLC25A24 SLC25A25 SLC25A3 SLC25A4 SLC25A6 SLC37A4 SLC3A2 SLC41A3 SLC44A1 SLC44A2 SLC4A1 SLK SLMAP SMAD4 SMC6 SMG1 SMPDL3B SMS SMTN SMTNL2 SMYD1 SMYD5 SNAP29 SND1 SNF8 SNRNP70 SNRPD2 SNRPE SNRPN SNTA1 SNTB1 SNTB2 SNX12 SNX2 SNX3 SNX6 SOD1 SOD2 SORBS1 SPAG8 SPAG9 SPARC SPR SPRYD4 SPTA1 SPTAN1 SPTB SPTBN1 SPTBN2 SQSTM1 SRI SRL SRP68 SRP72 SRPRA SRPRB SRSF2 SRSF4 SRSF7 SSB SSBP1 SSR1 SSR3 ST13 ST18 STAM STARD10 STAT1 STAT3 STAT5B STAU2 STIM1 STIP1 STMN1 STOM STOML2 STRADB STRAP STRN3 STT3A STT3B STUB1 STX18 STX7 STXBP3 SUCLA2 SUCLG1 SUCLG2 SUGT1 SUMO1 SUMO3 SUN1 SUN2 SUOX SURF4 SVIL SYNCRIP SYNE2 SYNGR2 SYNPO SYNPO2 SYNPO2L SYPL1 SYPL2 TAB1 TAF15 TAGLN TALDO1 TAPT1 TARDBP TARS1 TAS1R1 TATDN1 TBC1D17 TBC1D24 TBC1D4 TBCA TBCB TBCE TBCEL TCAP TCP1 TERB1 TF TFAM TFG TFRC TGFBI TGM2 THBS4 THOP1 TIAL1 TIGD3 TIMM13 TIMM50 TIMM8A TIPRL TJP2 TKT TLN1 TLN2 TM6SF1 TMA7 TMCO1 TMED10 TMED5 TMED7 TMED9 TMEM109 TMEM143 TMEM33 TMEM38A TMEM43 TMOD1 TMOD4 TMSB4X TMX1 TMX2 TMX3 TMX4 TNNC1 TNNC2 TNNI1 TNNI2 TNNT1 TNNT3 TNPO1 TNRC6B TNS1 TNXB TOM1L2 TOMM20 TOMM70 TOR1A TOR1AIP1 TPD52 TPD52L2 TPI1 TPK1 TPM1 TPM2 TPP1 TPP2 TPPP3 TPR TPT1 TRAF2 TRAF6 TRAPPC3 TRAPPC5 TRAPPC8 TRDN TRIM55 TRIM56 TRIM63 TRIM72 TRIP10 TRIP4 TSFM TSLIG1 TSLIG3A TSLIG3B TST TTC1 TTC4 TTLL3 TTR TUBA1A TUBA3C TUBA4A TUBA8 TUBB TUBB2A TUBB4B TUFM TWF2 TXLNB TXNDC17 TXNL1 TXNL4A TXNRD1 UACA UBA1 UBA3 UBAC1 UBAP2L UBE2B UBE2D1 UBE2D4 UBE2K UBE2M UBE2O UBE2V1 UBE2V2 UBE3A UBE3C UBFD1 UBL5 UBQLN1 UBR1 UBR3 UBR4 UBXN1 UBXN4 UBXN6 UCHL1 UCHL3 UCHL5 UCP3 UEVLD UFC1 UFD1 UFL1 UFM1 UGGT1 UGP2 UMPS UNC45B UNC5A UPF1 UQCC1 UQCR10 UQCRB UQCRC1 UQCRC2 UQCRFS1 UQCRQ USO1 USP10 USP13 USP14 USP15 USP2 USP24 USP47 USP5 USP7 USP9X VAMP2 VAPA VAPB VARS1 VBP1 VCL VCP VDAC1 VDAC2 VDAC3 VIM VIRMA VKORC1 VKORC1L1 VLDLR VMP1 VPS13A VPS13C VPS25 VPS26A VPS29 VPS35 VPS35L VPS36 VPS37C VPS4A VPS8 VTA1 VTN WARS1 WASL WDFY1 WDR1 WDR35 WDR44 WDR45 WDR77 WEE1 WLS XIRP2 XPNPEP1 XPO1 XPO7 XRRA1 YARS1 YBX1 YBX3 YIPF5 YKT6 YTHDF3 YWHAB YWHAE YWHAH YWHAQ YWHAZ ZBTB38 ZBTB9 ZC3H15 ZDBF2 ZFYVE19 ZFYVE26 ZKSCAN8 ZNF638 ZNF692 ZPBP ZYG11B
